Paper: PMC5132344
Gene lists read by software from the paper's tables and supplementary files (Rummagene). Names were converted to human gene symbols, whatever the organism studied; row order is not kept.

Column: elife-14749-supp2.xlsx-Supplementary_File_2-Unnamed_1
Caption: (IP) followed by mass spectrometry. N- or C-terminally Strep-tagged m18 was transiently expressed in HEK**2**  Frequent Background proteins identified in LC-MS/MS analysis of N- or C-terminally tagged M18 APMS samples.Reported here are the Protein Prospector data search results as in Supplemental Table 1. These background proteins appeared with ≥10% frequency among APMS experiments in our database of 2X-Strep-tagged protein expression in HEK293 cells for picornavirus-host AP-MS experiments (Greninger et al., 2012).DOI: http://dx.doi.org/10.7554/eLife.14749.022
Genes (58): ATP5F1A ATXN2L CAD EEF1A1 HNRNPA1 HNRNPA2B1 HNRNPH1 HNRNPM HNRNPU HSPA1B HSPA9 HSPD1 KRT1 KRT9 MCCC1 MCCC2 NPM1 NUCLEOLIN PABPC1 PCCA PCCB RPL10 RPL11 RPL12 RPL13 RPL14 RPL18 RPL19 RPL23 RPL24 RPL27A RPL28 RPL29 RPL3 RPL4 RPL6 RPL7 RPL7A RPL8 RPLP2 RPS11 RPS12 RPS14 RPS16 RPS17 RPS18 RPS19 RPS2 RPS3 RPS3A RPS6 RPS7 RPS8 SLC25A3 SLC25A5 TUBA1A TUBB4B YBX1

Column: elife-14749-supp1.xlsx-Supplementary_File_1-Unnamed_1
Caption: Proteins were identified with peptide sequencing by LC-MS/MS, and the results are reported in **Supplementary files 1**  Proteins identified by LC-MS/MS for M18-CS expressed in HEK293 cells.Reported here are the Protein Prospector data search results including number of unique peptides, the peptide count, and percent sequence coverage for a given protein identified, as well as best discriminant score and best expectation values. Protein Prospector data search parameters were reported in Materials and methods; a minimum of two unique peptides in at least one experiment were required for a protein to be reported. Known background proteins are reported in Supplemental Table 2 (after Greninger et al., 2012).DOI: http://dx.doi.org/10.7554/eLife.14749.021
Genes (77): ALYREF ATP5F1B C1QBP C8orf33 CCT2 CSNK2B DDX21 DDX5 DDX6 DHX9 DNAJA2 EEF1G EIF2S3 FAU GRWD1 H1-10 H2AC18 H2BC5 HNRNPA0 HNRNPA3 HNRNPAB HNRNPD HNRNPR HSP90AA1 HSPA4 IGF2BP1 ILF3 MYL6 NPM3 PARP1 PCMT1 PRPF19 RPL10A RPL13A RPL15 RPL17 RPL18A RPL21 RPL22 RPL23A RPL26 RPL27 RPL30 RPL31 RPL32 RPL34 RPL35 RPL36 RPL36A RPL37A RPL5 RPL9 RPLP0 RPS10-NUDT3 RPS13 RPS15A RPS23 RPS24 RPS25 RPS26 RPS27A RPS28 RPS4X RPS5 RPS9 SRP14 SRSF1 SRSF2 SRSF6 SSBP1 TIMM13 TIMM8A TIMM8B TOP1 XRCC5 XRCC6 YWHAZ
